Paper: PMC8238569
Source: Rummagene, which extracts columns of genes from supplementary tables. Genes are given as human symbols even where the study used another organism, and not in the table's order.

Column: BMRI2021-9921012.nxml--ID
Caption: Only 18 of the 25 candidate genes received corresponding functional annotations. As shown in **Table 1**  The results of GO functional annotation and KEGG pathways for the 25 candidate genesCBR3FZD6NEFLZNF676PROX2HMMRGEMHESX1PRDM6RUNDC3BS100BCENPSC10orf105GZMANEBLRNF43SPINK2UTS2
Genes (16): RNF43 CBR3 GZMA FZD6 HMMR PRDM6 NEFL CENPS ZNF676 HESX1 SPINK2 GEM NEBL S100B UTS2 PROX2
